Paper: PMC12517377
Gene lists read by software from the paper's tables and supplementary files (Rummagene). Names were converted to human gene symbols, whatever the organism studied; row order is not kept.

Column: v1.xml-Table_2-Tumour_type
Genes (20): ARHGEF11, ARNT2, CTNNA3, CTRC, DDR2, EML4, ETV6, FAM131B, KANK1, LMNA, NTRK1, NTRK2, NTRK3, PHACTR1, PLEKHA6, SHC4, SLC28A3, TPM3, TPR, TRPM3
